Paper: PMC13427234
Gene lists read by software from the paper's tables and supplementary files (Rummagene). Names were converted to human gene symbols, whatever the organism studied; row order is not kept.

Column: ADVS-9999-e76903-s001.docx-1-Table_S2_Primer_sequences_for_RT-qPCR; ADVS-13-e76903-s001.docx-1-Table_S2_Primer_sequences_for_RT-qPCR
Genes (7): ARG1, IL10, GAPDH, AP2B1, MRC1, MFN2, CD163
